Source: Rummagene, which extracts columns of genes from supplementary tables. Genes are given as human symbols even where the study used another organism, and not in the table's order.

Genes (1806): A2M ABCA1 ABCA2 ABCA3 ABCA4 ABCA7 ABCB4 ABCB9 ABCC3 ABCG2 ABHD14A-ACY1 ABHD16B ABI3 ABR ACE ACHE ACOT11 ACOT12 ACOT4 ACP7 ACSL5 ACTA2 ACTBL2 ACTN2 ACYP2 ADA2 ADAM8 ADAMTS14 ADAMTS15 ADAMTS4 ADAMTS7 ADAMTSL4 ADAP1 ADCY1 ADCY2 ADGRB2 ADGRE2 ADGRE5 ADGRF1 ADGRG3 ADGRG5 ADHFE1 ADORA1 ADORA2A ADPRH ADRA1B ADRB2 AFAP1L1 AGAP1 AGMO AGPAT3 AGRN AIM2 AK5 AKNA AKNAD1 AKR1E2 ALDH1L1 ALDH1L2 ALDOC ALK ALOXE3 ALPK2 ALPK3 ALPP ALS2CL ALX3 AMIGO2 AMN1 AMPH AMT AMZ1 ANGPT2 ANGPTL2 ANK2 ANKLE1 ANKRD2 ANKRD24 ANKRD33 ANKS1B ANO1 ANO9 ANPEP ANXA3 AP1M2 AP3B2 AP4M1 AP5B1 APCDD1L APOBEC2 APOBEC3B APOBEC3F APOBEC3G APOBEC3H APOBR APOC1 APOC2 APOL3 AQP1 AQP3 AQP5 ARC AREG ARFGEF3 ARHGAP24 ARHGAP28 ARHGAP29 ARHGAP30 ARHGAP4 ARHGAP9 ARHGEF10 ARHGEF16 ARHGEF19 ARHGEF37 ARL14 ARL14EPL ARL4C ARL6IP4 ARRDC2 ARRDC4 ARSD ARSG ARSI ART4 ARTN ASAP3 ASB9 ASIC3 ASPNAT ASS1 ATF3 ATG16L2 ATG2A ATG9B ATOSA ATP10B ATP1A2 ATP1B1 ATP2A3 ATP4A ATP5MF-PTCD1 ATP8B1 ATP9A ATPAF1 ATXN7L2 AVPR2 B3GALT1 B3GALT5 B3GNT3 BAALC BAHCC1 BAIAP2L2 BAIAP3 BAMBI BCAM BCAS3 BCHE BCL2 BCL2A1 BCL2L1 BCL3 BCL6 BCL9L BCR BEST1 BEX2 BEX4 BGN BHMT2 BIN2 BIN3 BIRC3 BLACAT1 BLMH BLOC1S3 BLOC1S5 BMAL1 BMP8A BMX BNC2 BOLA1 BPI BRD3 BRDT BRI3BP BRSK2 BSN BSPRY BST2 BTBD19 BTBD2 BTNL8 C10orf90 C11orf86 C13orf42 C16orf54 C19orf33 C1QL4 C1orf226 C22orf23 C2orf78 C2orf81 C3 C3orf18 C4B_2 C6orf15 C7orf57 C8orf44-SGK3 CA2 CABLES1 CABP4 CABYR CACNA1A CACNA1G CACNA1H CACNB3 CADPS2 CALHM3 CAMK2A CAMK2G CAMK2N1 CAMP CAPN3 CARD16 CARD9 CARMIL2 CASS4 CASTOR2 CASZ1 CAVIN1 CCDC144A CCDC149 CCDC184 CCDC186 CCDC24 CCDC69 CCDC88B CCL20 CCL22 CCL26 CCM2L CCN5 CCNA1 CCNB3 CCNI2 CCNO CCR1 CCR10 CD14 CD160 CD28 CD300C CD34 CD52 CD68 CD70 CD79A CD79B CD82 CD9 CDA CDC42EP1 CDC42EP2 CDCA7 CDCP1 CDH1 CDH15 CDH3 CDHR2 CDK2AP1 CDKN1A CDKN2B CDR2L CDSN CELF2 CELF6 CEMIP CERK CFAP184 CFAP251 CFAP263 CFAP53 CFAP58 CFAP74 CFAP91 CFB CFD CFP CHAC1 CHAMP1 CHCHD3 CHCHD7 CHD5 CHDH CHI3L1 CHI3L2 CHL1 CHMP4C CHN2 CHRD CHRNA1 CHRNB4 CHST1 CHST2 CHST7 CHURC1-FNTB CIB2 CIDEC CILK1 CILP2 CITED4 CKM CKMT1A CKMT1B CLCF1 CLCN5 CLCNKB CLDN11 CLDN14 CLDN3 CLDN4 CLDN6 CLDN7 CLDN9 CLIC3 CLSTN3 CLU CMPK2 CNKSR1 CNNM1 COBL COCH COL11A1 COL13A1 COL14A1 COL17A1 COL1A1 COL1A2 COL5A1 COL5A3 COL6A1 COL6A3 COL7A1 COL8A2 COL9A1 COL9A2 COMMD1 COMMD10 COMMD3-BMI1 COQ5 CORO1A CORO6 CORO7-PAM16 COXFA4L3 CPA4 CPAMD8 CPNE7 CPQ CPS1 CPT1C CRABP2 CRACD CRACR2A CRACR2B CRB2 CRB3 CREB3L1 CRHBP CRIP1 CRISPLD2 CRYAB CRYBG2 CRYZL1 CSAD CSDC2 CSF1 CSF1R CSF2 CSF3 CSRNP1 CST2 CST6 CSTA CT45A3 CT47A1 CTAG1A CTCFL CTLA4 CTPS2 CTSE CTSK CTSV CTSW CTSZ CTTNBP2 CUL9 CXCL1 CXCL16 CXCL17 CXCL8 CYB5R5 CYBA CYGB CYP1A2 CYP1B1 CYP24A1 CYP26A1 CYP27B1 CYP2S1 CYSRT1 CYTH4 DAPK2 DAZL DBNDD2 DCAF4L1 DCAF4L2 DCLK1 DCUN1D3 DDIT3 DDX60 DENND1A DENND1C DENND2A DENND2C DENND3 DENND6B DEPP1 DERA DGAT2L6 DGKA DGKE DHDH DHH DHRS3 DHRS4 DIAPH2 DIPK1A DIPK1B DIRAS3 DISP2 DKK1 DKK3 DLG4 DLK2 DLX2 DLX3 DLX4 DMC1 DMKN DMRTA1 DNAAF11 DNAAF3 DNAH1 DNAH10 DNAH12 DNAH17 DNAH6 DNAH9 DNALI1 DNM1 DNMBP DOCK1 DOCK9 DOK2 DOK4 DPYSL3 DPYSL5 DRAXIN DRP2 DSP DTNA DTX4 DUOX1 DUSP1 DUSP5 DUSP8 DYNC1I1 DYNLT4 DYRK1B DYSF EBI3 ECHDC2 ECSCR EEF1A2 EEFSEC EFCAB7 EFEMP2 EFNA1 EFNB2 EGFL8 EGR2 EGR3 EHD2 EHF EIF3CL EIF4EBP3 ELAPOR1 ELF3 ELF4 ELN ELOVL4 ELOVL6 EMILIN1 EML6 EMP1 ENKUR ENO3 ENOX1 ENPP2 EPB41L1 EPB41L4B EPCAM EPHB3 EPOP EPPK1 EPS8L1 EPS8L2 EPSTI1 ERBB2 ERBB3 ERFE ERLIN1 ERRFI1 ERVFRD-1 ESAM ESPN EVA1B EVC2 EVL EVPL EXOC3L1 EXOC3L2 EXOC3L4 EXOC4 EXTL1 EZHIP F2RL1 F2RL3 FABP3 FAM107A FAM131B FAM151A FAM167A FAM178B FAM180A FAM228A FAM241A FAM43A FAM47E-STBD1 FAM78B FAM81A FAM90A1 FAS FASLG FAT2 FAT4 FBLL1 FBLN2 FBXL13 FBXL16 FBXO2 FBXO27 FBXO32 FCER1G FCGBP FCGR2A FCGRT FCMR FCRLB FERMT3 FES FGD6 FGF2 FGFBP2 FGFR1 FHL1 FHL3 FIBCD1 FKBP1B FKBP6 FLNC FMNL1 FMR1NB FN1 FNDC1 FNDC10 FOLR1 FOSL2 FOXA3 FOXJ1 FPGT FPGT-TNNI3K FREM2 FRG2 FRG2B FRZB FSTL3 FSTL5 FUCA1 FURIN FUT1 FUT3 FXYD3 FXYD7 FZD6 G0S2 GABRQ GAGE12G GAGE2C GAGE2D GAGE4 GAGE5 GALNT6 GARIN1B GAS1 GAS7 GATA2 GATM GBX2 GCHFR GCNA GCNT3 GDF15 GDF6 GDPD3 GDPD4 GEM GFAP GFI1 GFOD1 GGN GGT1 GIPR GJB1 GJB2 GJB3 GLI1 GLS GMFG GNA15 GNG7 GOLGA8N GP1BA GPAT2 GPD1 GPER1 GPHN GPI GPM6B GPR132 GPR143 GPR153 GPR160 GPR17 GPR68 GPR75-ASB3 GPR84 GPRC5A GPSM3 GPX2 GPX3 GRAMD2A GRAMD2B GRB7 GREB1 GREM1 GRIK2 GRIN1 GRIN2D GRIP2 GSDMA GSDMB GYG2 GZMM H1-0 H1-10 H1-2 H2AB2 H2AC11 H2AC13 H2AC18 H2AC19 H2BC11 H2BC21 H2BC5 H3C10 H3C4 H4C8 HAPLN1 HAPLN4 HBEGF HCK HCLS1 HCN2 HCN4 HDGFL1 HELZ2 HENMT1 HES2 HES4 HES7 HEYL HHIPL2 HIC1 HIF3A HKDC1 HLA-DRA HLA-DRB4 HLA-F HLA-G HMCN1 HMCN2 HMGA1 HMOX1 HNF4A HNRNPA1 HOOK2 HORMAD1 HOXA1 HOXA10 HOXB2 HOXB3 HOXD1 HOXD13 HPCAL4 HPSE HRH1 HSD11B1 HSD17B3 HSD17B6 HSD3B7 HSH2D HSPA1L HSPB6 HSPB7 HTR1D HVCN1 HYAL1 ICAM2 ICAM4 IFI27 IFI30 IFI44L IFI6 IFIH1 IFIT1 IFIT2 IFIT3 IFITM2 IFRD2 IGDCC4 IGF2BP1 IGFBP3 IGFBP4 IGFBP5 IGFBP6 IGFN1 IGLON5 IGSF11 IGSF9 IHO1 IL11 IL12A IL15RA IL16 IL17B IL17RA IL17RD IL17RE IL18BP IL1B IL20RB IL21R IL22RA1 IL23A IL24 IL2RB IL2RG IL31RA IL32 IL34 IL3RA IL4I1 IL4R IL6 IL6R IMMP2L INA INAVA INHBA INHBE INKA2 INPP4B INPP5A INPP5D INSC IQANK1 IRAK1BP1 IRAK2 IRF1 IRF5 IRF6 IRF7 IRF9 ISG15 ISG20 ISLR ITGA10 ITGA5 ITGA6 ITGA7 ITGAM ITGAX ITGB1BP2 ITGB2 ITGB4 ITGB6 ITGB7 ITGBL1 ITIH4 ITIH5 ITIH6 IZUMO4 JCAD JDP2 JMJD7-PLA2G4B JPH3 JPH4 JPT1 JUP KANK1 KANK3 KCNAB1 KCNAB2 KCNC3 KCNH2 KCNH4 KCNJ11 KCNJ12 KCNK15 KCNK3 KCNK6 KCNN2 KCNN4 KCNV2 KCTD11 KDR KIAA0040 KIAA1210 KIAA1549L KIF12 KIF17 KIF1A KIF21B KIF26A KIF5A KIF5C KIF7 KIRREL1 KISS1 KIT KLB KLC3 KLF4 KLF5 KLHDC3 KLHDC7B KLHDC8A KLHL30 KLHL35 KLK10 KLK6 KLLN KRABD3 KREMEN2 KRT12 KRT17 KRT19 KRT7 KRT79 KRT8 KRT80 KRT81 KRT86 L3MBTL4 LACC1 LAD1 LAMA3 LAMA5 LAMB3 LAMC2 LAMP3 LAPTM5 LARGE1 LARP6 LAT LAT2 LBX2 LCAT LCK LCN1 LCN2 LDLRAD3 LENG9 LFNG LGALS9 LHPP LHX6 LIM2 LIMCH1 LIMD2 LIMS2 LIMS4 LINGO2 LIPH LLGL2 LMNB1 LMNB2 LMOD1 LMTK3 LOC728392 LOXL4 LPAR2 LPAR5 LPIN2 LPIN3 LRFN4 LRG1 LRGUK LRMDA LRP1 LRP8 LRRC2 LRRC45 LRRC8E LRRK2 LSAMP LSM7 LTBP2 LTBP3 LXN LY6K LYPD3 LYPD5 LYST LZTFL1 LZTS1 MAB21L4 MAD1L1 MAEL MAFK MAG MAGEA2B MAGEA9B MAGIX MALL MAMDC2 MAP1LC3A MAP2K6 MAP3K14 MAP3K21 MAP4K1 MAP4K2 MAP7 MAPK11 MAPK13 MARVELD1 MAST1 MATK MATN4 MB MBP MC1R MCC MCUB MDFI MDGA1 MDK MEAK7 MEF2C MEGF6 MEI1 MEIOC MERTK MEST MEX3B MFNG MFSD2A MFSD6 MGMT MGP MIA2 MICAL2 MIMS2 MISP MKNK2 MLC1 MLKL MLLT11 MLXIPL MMP1 MMP15 MMP16 MMP17 MMP19 MMP2 MMP9 MMRN2 MNMIP1 MOB3A MPP4 MRC2 MROH6 MRPS28 MSRA MST1R MT1E MT1F MTCL3 MTURN MUC1 MUC13 MUC16 MUC2 MUC20 MUC22 MUC3A MUC4 MUC5AC MVB12B MVP MX1 MX2 MXRA8 MYBPC2 MYBPHL MYEOV MYH11 MYL9 MYLK MYO10 MYO15B MYO1G MYO5C MYO7A MYO7B MYOM3 MYOZ3 MYRF MZB1 N4BP3 NAAA NACAD NAGS NAT16 NATD1 NBPF4 NCALD NCCRP1 NCF2 NCK2 NCKAP5 NCR3 NDRG2 NDRG4 NECTIN4 NEU4 NEURL1 NFAM1 NFATC4 NFKB2 NGEF NIBAN1 NIPAL2 NKAPL NKX3-1 NLGN1 NLGN3 NLRC3 NLRC5 NLRP10 NLRP3 NMB NME5 NMNAT2 NMRK2 NMUR1 NNMT NNT NOS2 NOS3 NOTCH3 NOTCH4 NOX5 NOXA1 NPBWR1 NPL NPM1 NPM3 NPR2 NPTX2 NPTXR NQO1 NRARP NRCAM NRGN NSG1 NTNG1 NTNG2 NTSR1 NUAK1 NUAK2 NWD1 NYAP1 OAS2 OASL OBSCN OCA2 OCLN ODAD3 OLAH OLFML3 OOEP OPLAH OPTN OSGIN1 OXTR P2RX5 P2RY11 PADI1 PADI3 PAEP PAGE2 PAGE2B PAK6 PALD1 PALM2AKAP2 PALM3 PAPPA PAQR5 PARD6A PARD6B PARD6G PATJ PBK PBX4 PCDH12 PCDHGA12 PCK2 PCOLCE PCSK1 PCSK4 PDCD1LG2 PDE2A PDE3B PDGFB PDGFRA PDGFRB PDLIM4 PDLIM7 PDXP PDZD7 PDZK1 PDZRN3 PEAR1 PECAM1 PEG3 PEPD PERM1 PEX5L PGAM2 PGAP4 PGBD5 PHACTR1 PHACTR2 PHF2 PHF24 PHLDB2 PHLDB3 PHYHIP PIERCE1 PIGR PIK3AP1 PIK3CG PIK3R3 PINK1 PINLYP PIP4P2 PIP5KL1 PIR PITPNM3 PIWIL2 PIWIL4 PKNOX2 PKP3 PLA2G4B PLA2G4C PLA2G4D PLA2G7 PLAAT4 PLAC8 PLAU PLAUR PLCB2 PLCD3 PLCH2 PLCXD2 PLEKHA6 PLEKHF1 PLEKHG5 PLEKHG6 PLEKHH1 PLEKHN1 PLEKHO1 PLIN2 PLIN3 PLIN4 PLK3 PLLP PLP1 PLPPR3 PLSCR3 PLXDC1 PLXNB2 PLXNB3 PMAIP1 PMEPA1 PMP2 PNLDC1 PNMA5 PNMT PNPLA2 PNPLA7 POFUT3 POLD2 PON3 PORCN POU2F2 POU3F2 PPA2 PPCDC PPL PPM1E PPM1J PPM1K PPM1N PPP1R13L PPP1R16B PPP2R2B PPY PRADC1 PRDM1 PRDM8 PRH1 PRIM1 PRKACB PRKAG2 PROB1 PROCR PROM2 PRPH PRR29 PRR4 PRR5L PRRT2 PRRT4 PRRX1 PRSS16 PRSS21 PRSS22 PRSS33 PRSS8 PRX PRY2 PSAT1 PSCA PSD PSG4 PSG9 PTAFR PTGER1 PTGES PTGIR PTGS1 PTHLH PTK6 PTP4A3 PTPN6 PTPN7 PTPRG PTPRH PTPRN PTPRZ1 PXYLP1 PYCARD PYROXD2 PYY QRICH2 RAB11FIP5 RAB37 RAB38 RAB3B RAB4B RABGAP1L RAC2 RAET1G RAI1 RAMP1 RAP1GAP RAPGEF3 RASA4 RASA4B RASAL1 RASGEF1A RASGRF1 RASGRP3 RASL10A RASL12 RASSF5 RBM47 RBMS3 RBMXL2 RBMXL3 RBMY1A1 RBMY1B RBMY1F RBMY1J RBP1 RBP7 RBPMS2 RCN3 RDH5 REC8 REEP6 RELB REPS2 RET RGL3 RGS20 RGS5 RGS9 RHEBL1 RHOF RHOJ RHOV RHOXF2 RIBC1 RIGI RILP RIMBP3B RIPOR3 RLBP1 RNASE1 RNASE7 RND1 RND2 RNF112 RNF125 RNF144A RNF208 ROBO3 ROBO4 ROPN1 ROPN1B ROPN1L RORC ROS1 RPS2 RRAD RRP9 RSAD2 RTBDN RTN2 RTP3 RUNDC3A RUNX2 RYR1 S100A14 S100A2 S100A3 S100A4 S100A5 S100B S100P SAA1 SAA2 SACK1F SACK1H SALL2 SAMD14 SAMD9 SAP25 SAP30 SARDH SASH1 SBK3 SBSN SCARB1 SCARF1 SCCPDH SCFD2 SCG5 SCHIP1 SCML4 SCN4A SCN5A SCN9A SCNN1A SCRG1 SCRIB SCUBE3 SDC3 SDK2 SDR42E1 SECTM1 SEL1L3 SELENBP1 SELENOM SELPLG SEMA3F SEMA3G SEMA6B SEMA6C SERINC2 SERPINA1 SERPINB5 SERPINB7 SERPIND1 SERPINE1 SERPINF1 SERPINH1 SERPINI1 SERTAD1 SFN SFRP1 SGCD SGK3 SH2B2 SH2D1B SH2D2A SH2D3A SH2D3C SH2D4A SH2D5 SH3RF1 SHANK1 SHE SHROOM3 SIGLEC15 SIRT7 SIVA1 SIX4 SKI SKP2 SLAMF8 SLC12A3 SLC12A8 SLC14A1 SLC15A3 SLC16A13 SLC16A3 SLC16A5 SLC17A7 SLC17A9 SLC19A1 SLC1A4 SLC22A4 SLC23A2 SLC24A5 SLC25A10 SLC25A41 SLC27A5 SLC2A12 SLC2A6 SLC30A3 SLC31A2 SLC34A3 SLC35B2 SLC35G1 SLC43A2 SLC44A1 SLC46A3 SLC4A3 SLC52A3 SLC5A5 SLC6A12 SLC6A17 SLC6A9 SLC7A7 SLC8A2 SLC9A7 SLFN11 SLFN13 SLITRK5 SMIM10L2A SMIM24 SMPD3 SMPDL3B SMYD3 SNAI1 SNAI2 SNRNP48 SNTB1 SOBP SOCS1 SOCS3 SOD3 SOHLH1 SOST SOSTDC1 SOWAHA SOX30 SOX5 SOX6 SP140 SP6 SPAG17 SPAG4 SPATA31A3 SPATA31D3 SPATA31D4 SPATA6 SPDYE3 SPEG SPHK1 SPIDR SPINT1 SPINT2 SPN SPOCD1 SPON2 SPP1 SPRED3 SPTB SPTBN4 SPTBN5 SRCIN1 SRGN SRMS SSUH2 SSX2 ST14 ST3GAL4 ST6GALNAC4 ST8SIA1 STAC2 STAC3 STAG3 STAP2 STAT5B STC1 STC2 STK31 STK32A STK32B STMN1 STMN3 STRA6 STX11 STX2 STX8 SUN3 SUSD1 SUSD2 SYCP2 SYCP3 SYN1 SYNE1 SYNE3 SYNGR3 SYNJ2 SYNPO SYNPO2 SYNPO2L SYP SYPL2 SYT11 SYT12 SYT13 SYT5 SYTL1 SYTL3 TAC1 TACSTD2 TAF7L TAGLN TAGLN3 TAP1 TAS1R3 TBC1D2 TBC1D22A TBC1D30 TBC1D5 TBCD TBX15 TBX3 TBXAS1 TCEA3 TCF7 TCIRG1 TCL1B TCN1 TCN2 TCP11 TCP11L2 TDRD6 TDRD9 TEC TEK TES TEX13C TFAP4 TFCP2 TFDP1 TFEB TFPI2 TFR2 TGM1 TGM2 TGM4 TGM5 TH THBS3 THSD4 THSD7A THY1 TIAM1 TIE1 TIGD4 TIMP1 TINAGL1 TJP3 TKT TKTL1 TLDC2 TLE4 TLR2 TLR4 TM4SF19 TMC4 TMC5 TMC6 TMC7 TMC8 TMEM106C TMEM120B TMEM130 TMEM135 TMEM139 TMEM151B TMEM184A TMEM216 TMEM229B TMEM25 TMEM40 TMEM59L TMEM86A TMEM92 TMOD2 TMPRSS9 TMSB4X TMT1B TMTC2 TNFAIP2 TNFAIP3 TNFRSF10A TNFRSF10D TNFRSF1B TNFRSF25 TNFRSF6B TNFRSF8 TNFSF10 TNFSF4 TNFSF9 TNS4 TNXB TOR4A TOX TOX2 TOX3 TP53I11 TPM2 TPPP3 TPTEP2-CSNK1E TRAF3IP3 TRANK1 TRAPPC9 TRERF1 TRIM17 TRIM29 TRIM39 TRIM48 TRIM50 TRIM51 TRIM54 TRIM55 TRIM60 TRIM7 TRIP10 TRPV3 TSEN15 TSHZ1 TSPAN1 TSPAN13 TSPAN2 TSPYL2 TTBK1 TTC39A TTC7B TTLL6 TTR TUBA4A TUBA8 TUBB1 TUBB2B TUFT1 TXNDC5 TXNIP TYMP TYMS TYR UBD UBXN10 UBXN11 UCHL1 UCHL3 UCP2 UGDH UGT2B7 ULBP2 UNC13A UNC13C UNC13D UNK UPP1 UROC1 USP43 VAMP8 VANGL2 VASN VAV1 VAV2 VCX VCX2 VCY1B VGF VILL VSIR VTN VWA1 VWA2 VWA5B2 VWA7 WFDC2 WNK4 WNT1 WNT10A WNT3 WNT7B WNT9A XAF1 XAGE1B XAGE2 XIRP1 XXYLT1 XYLT1 YBX2 YPEL3 ZC3H12A ZCWPW1 ZDHHC23 ZDHHC8 ZFAND4 ZFHX2 ZFHX4 ZFP3 ZFP57 ZFP69B ZG16B ZMYND10 ZNF117 ZNF154 ZNF165 ZNF177 ZNF185 ZNF221 ZNF280A ZNF285 ZNF35 ZNF365 ZNF367 ZNF385C ZNF404 ZNF425 ZNF467 ZNF493 ZNF512B ZNF560 ZNF565 ZNF620 ZNF74 ZNF774 ZNF823 ZNF841 ZNF860 ZSWIM4
Column: pone.0206686.s001.xlsx-SK-MEL-2-gene_name
Caption: GLM, actually providing subsets of those obtained with GLM. Hence, we selected GLM results (**S1 Tables**)  DEG profiles and ncRNA biotypes.(XLSX)  Click here for additional data file

Genes (24): ANO1 B4GALT1 BOLA3 C1QTNF1 HOXA10 IDI2 IL21R INKA2 ITGB2 KDM7A LOXL1 PIK3CD PINK1 PROSER2 PRR7 PSMB8 RALY ROR1 SERTAD4 TM4SF19 TSPOAP1 VPS9D1 ZMIZ1 ZNF571
Column: pone.0206686.s001.xlsx-SK-MEL-2_antisense-Unnamed_1
Caption: GLM, actually providing subsets of those obtained with GLM. Hence, we selected GLM results (**S1 Tables**)  DEG profiles and ncRNA biotypes.(XLSX)  Click here for additional data file

Genes (25): ARHGAP30 BCL2 BCL2L1 BIRC3 CHAF1A CLCA2 DCT EPHA3 FLT1 FMNL1 GFI1 LCK MAGEA2B MAGEA9B MAGEB2 MDM2 MFGE8 MSLN NFATC2 PTHLH SVIL SYNM TOP2A TRPM8 TTK
Column: pone.0206686.s008.xlsx-hs294_exact_match-Gene_name
Caption: profiles cross-referencing, namely the ‘best match’ and the ‘one-mismatch’ (tabulated evidences are reported in **S8 Tables**)  TANTIGEN results.(XLSX)  Click here for additional data file

Genes (32): ARHGAP30 BCL2 BCL2L1 BIRC3 CHAF1A CLCA2 DCT EPHA3 FLT1 FMNL1 GAS7 GFI1 LCK MAGEA11 MAGEA2B MAGEA9B MAGEB2 MAGEC1 MDM2 MFGE8 MSLN NFATC2 PTHLH SHANK1 SVIL SYNM TEK TIE1 TNFAIP2 TOP2A TRPM8 TTK
Column: pone.0206686.s008.xlsx-hs294_1_mismatch-Gene_Name
Caption: profiles cross-referencing, namely the ‘best match’ and the ‘one-mismatch’ (tabulated evidences are reported in **S8 Tables**)  TANTIGEN results.(XLSX)  Click here for additional data file

Genes (21): ABCC3 ARHGAP30 BCL2 BCL2L1 BIRC3 CCDC88B FMNL1 GFI1 GPR143 IGF2BP1 LCK MAGEA2B MAGEA9B OCA2 PLIN2 PTHLH RAB38 SKI SYNPO TYR XAGE1B
Column: pone.0206686.s008.xlsx-sk_mel_2_exact_match-Gene_name
Caption: profiles cross-referencing, namely the ‘best match’ and the ‘one-mismatch’ (tabulated evidences are reported in **S8 Tables**)  TANTIGEN results.(XLSX)  Click here for additional data file

Genes (32): ABCC3 ARHGAP30 BCL2 BCL2L1 BIRC3 CCDC88B FGFR1 FMNL1 FN1 FNDC1 GAS7 GFI1 GPR143 IGF2BP1 JUP LCK MAGEA2B MAGEA9B OCA2 PDGFRA PLIN2 PTHLH RAB38 SHANK1 SKI SYNPO TEK TIE1 TNFAIP2 TYR XAGE1B XAGE2
Column: pone.0206686.s008.xlsx-sk_mel_2_1_mismatch-Gene_Name
Caption: profiles cross-referencing, namely the ‘best match’ and the ‘one-mismatch’ (tabulated evidences are reported in **S8 Tables**)  TANTIGEN results.(XLSX)  Click here for additional data file

Genes (835): ABCA1 ABCA3 ABCA7 ABCB4 ABCB9 ABCC3 ABCG2 ABHD14A-ACY1 ABHD16B ACE ACHE ACOT12 ACOT4 ACP7 ACTN2 ADAM8 ADAMTS14 ADAMTS15 ADAMTS7 ADAMTSL4 ADAP1 ADCY1 ADCY2 ADGRB2 ADHFE1 ADORA2A ADPRH ADRA1B ADRB2 AFAP1L1 AGAP1 AGPAT3 AK5 AKR1E2 ALDH1L1 ALDH1L2 ALDOC ALK ALOXE3 ALPK3 ALS2CL ALX3 AMIGO2 AMZ1 ANKLE1 ANKRD24 ANKRD33 ANKS1B ANO1 ANPEP AP4M1 AP5B1 APCDD1L AQP3 AQP5 ARC ARFGEF3 ARHGAP4 ARHGEF10 ARHGEF16 ARHGEF37 ARL6IP4 ARRDC2 ARSG ARSI ARTN ASPNAT ASS1 ATF3 ATG16L2 ATP2A3 ATP8B1 ATP9A ATPAF1 AVPR2 B3GALT5 B3GNT3 BAALC BAHCC1 BAIAP2L2 BAIAP3 BCAM BCL3 BCL6 BCL9L BCR BEX4 BHMT2 BIN2 BLMH BLOC1S3 BMP8A BNC2 BRD3 BRDT BRI3BP BRSK2 BSN BSPRY BTBD19 C16orf54 C1QL4 C22orf23 C3orf18 C8orf44-SGK3 CA2 CABLES1 CABYR CACNA1A CACNA1G CACNA1H CACNB3 CALHM3 CAMK2G CAMK2N1 CARMIL2 CASZ1 CAVIN1 CCDC144A CCDC149 CCDC184 CCDC24 CCNA1 CCNI2 CCNO CCR10 CD79B CD82 CD9 CDC42EP1 CDC42EP2 CDCP1 CDH1 CDH15 CDH3 CDKN1A CDKN2B CDSN CELF2 CELF6 CEMIP CFAP184 CFAP251 CFAP53 CFAP74 CFD CHD5 CHDH CHL1 CHN2 CHRD CHST1 CHST2 CHST7 CIB2 CILP2 CKM CLDN11 CLDN3 CLDN6 CLIC3 CLSTN3 CMPK2 COBL COCH COL14A1 COL5A1 COL9A2 COQ5 CORO1A CORO6 COXFA4L3 CPAMD8 CPNE7 CPT1C CRABP2 CRACR2A CRACR2B CRIP1 CRISPLD2 CRYBG2 CRYZL1 CSAD CSF1R CSRNP1 CTCFL CTPS2 CTSV CTTNBP2 CXCL1 CXCL16 CYBA CYGB CYP1B1 CYP24A1 CYP26A1 CYP2S1 CYSRT1 DAPK2 DAZL DBNDD2 DCAF4L1 DCAF4L2 DCUN1D3 DDIT3 DENND2C DENND3 DENND6B DGKA DGKE DHH DHRS3 DHRS4 DIAPH2 DISP2 DLG4 DLX3 DLX4 DMKN DMRTA1 DNAAF3 DNAH10 DNALI1 DNM1 DNMBP DOCK1 DOCK9 DOK4 DPYSL3 DPYSL5 DRAXIN DSP DTX4 DUOX1 DUSP1 DUSP5 DUSP8 DYNC1I1 DYSF ECHDC2 EFEMP2 EFNA1 EFNB2 EGR2 EGR3 EHD2 EIF4EBP3 ELAPOR1 ELF4 ELN ELOVL4 EMILIN1 EML6 EPB41L4B EPOP EPS8L2 ERBB2 ERBB3 ESAM ESPN EVC2 EXOC3L1 EXOC3L2 EXOC3L4 F2RL3 FAM131B FAM228A FAM43A FAM47E-STBD1 FAM81A FAS FAT4 FBLL1 FBLN2 FBXL13 FBXL16 FBXO2 FBXO27 FCGRT FES FGD6 FGF2 FGFR1 FHL1 FHL3 FIBCD1 FKBP1B FLNC FMNL1 FNDC1 FNDC10 FOSL2 FOXA3 FOXJ1 FPGT FPGT-TNNI3K FRZB FSTL3 FUT1 FXYD7 FZD6 G0S2 GABRQ GALNT6 GAS1 GATA2 GBX2 GCHFR GCNA GDF6 GDPD3 GEM GFI1 GFOD1 GGN GJB2 GJB3 GNG7 GPM6B GPR132 GPR153 GPR17 GPR68 GPR75-ASB3 GRAMD2A GRB7 GREM1 GRIK2 GRIN2D GZMM H1-0 H2AC11 H2BC21 H3C4 HAPLN1 HBEGF HCN2 HCN4 HELZ2 HENMT1 HES2 HES4 HES7 HEYL HIC1 HKDC1 HMCN1 HMOX1 HOXA10 HOXD1 HOXD13 HPCAL4 HPSE HSD3B7 HSH2D HSPB6 HVCN1 HYAL1 ICAM4 IGDCC4 IGF2BP1 IGFBP3 IGFBP4 IGLON5 IGSF11 IGSF9 IL11 IL15RA IL17B IL17RD IL4I1 IL4R IMMP2L INA INAVA INKA2 INPP5A IQANK1 IRAK1BP1 IRAK2 IRF1 IRF5 IRF6 IRF7 ITGA5 ITGA7 ITGB4 ITIH4 ITIH5 IZUMO4 JCAD JDP2 JMJD7-PLA2G4B JPH3 JPH4 KANK3 KCNH2 KCNJ11 KCNJ12 KCNK15 KCNK3 KCNK6 KCNN2 KCNN4 KCTD11 KDR KIAA0040 KIAA1210 KIF17 KIF1A KIF21B KIF26A KIF5C KIF7 KISS1 KIT KLC3 KLF4 KLF5 KLHDC7B KLHL35 KLK6 KLLN KRABD3 KREMEN2 LACC1 LAMA3 LAMA5 LAMP3 LARGE1 LAT LBX2 LDLRAD3 LENG9 LFNG LIMCH1 LIMD2 LIMS2 LINGO2 LIPH LLGL2 LMNB1 LMNB2 LMTK3 LOXL4 LPAR2 LPAR5 LRGUK LRRC45 LRRK2 LSM7 LTBP2 LTBP3 LZTS1 MAB21L4 MAD1L1 MAFK MAG MAP1LC3A MAP2K6 MAP4K2 MAP7 MAPK11 MAPK13 MAST1 MATK MBP MDFI MDGA1 MDK MEAK7 MEGF6 MERTK MEST MEX3B MFNG MFSD2A MFSD6 MIMS2 MKNK2 MLXIPL MMP17 MMP2 MNMIP1 MRC2 MST1R MT1E MT1F MUC1 MX1 MXRA8 MYBPC2 MYH11 MYL9 MYO10 MYO15B MYO5C MYRF N4BP3 NAAA NACAD NAT16 NATD1 NDRG4 NEU4 NEURL1 NFATC4 NFKB2 NGEF NLGN1 NLGN3 NLRC3 NLRP10 NMRK2 NMUR1 NOS3 NOTCH3 NOX5 NOXA1 NPBWR1 NPM3 NPR2 NPTX2 NPTXR NRARP NRCAM NRGN NTNG1 NTNG2 NTSR1 NUAK2 NYAP1 OBSCN OCA2 OCLN ODAD3 OOEP OPLAH PADI3 PAK6 PALD1 PALM2AKAP2 PAQR5 PARD6A PARD6B PARD6G PATJ PCK2 PCSK4 PDE2A PDGFB PDGFRA PDXP PDZD7 PDZRN3 PEAR1 PERM1 PEX5L PGBD5 PHF2 PHF24 PHLDB2 PHLDB3 PIERCE1 PINK1 PIP5KL1 PITPNM3 PIWIL2 PKNOX2 PKP3 PLA2G4C PLAC8 PLCD3 PLCH2 PLCXD2 PLEKHF1 PLEKHG5 PLEKHG6 PLEKHO1 PLIN2 PLIN4 PLK3 PLLP PLPPR3 PMAIP1 PNMT PNPLA7 POFUT3 POLD2 PON3 PORCN POU2F2 POU3F2 PPCDC PPL PPM1E PPM1J PRDM8 PRKAG2 PROB1 PRRT2 PRRT4 PRSS22 PRX PSCA PSD PTGER1 PTGS1 PTHLH PTK6 PTPRN PTPRZ1 PXYLP1 PYCARD PYY QRICH2 RAB11FIP5 RAB37 RAB38 RAB3B RABGAP1L RAMP1 RAP1GAP RAPGEF3 RASA4B RASGEF1A RASGRF1 RASL12 RASSF5 RBM47 RBMY1F RBP1 RBP7 RBPMS2 REEP6 RELB REPS2 RET RGL3 RGS20 RGS9 RHOF RHOV RND2 RNF144A RNF208 ROPN1L RORC RTN2 RUNDC3A RUNX2 RYR1 SACK1F SACK1H SAMD14 SAP25 SCN4A SCN5A SCNN1A SCUBE3 SDK2 SDR42E1 SECTM1 SEL1L3 SEMA3F SEMA6C SERINC2 SERPINI1 SERTAD1 SFRP1 SGK3 SH2D2A SH2D3A SH2D3C SH2D4A SHANK1 SHE SIX4 SLC12A8 SLC16A13 SLC16A3 SLC16A5 SLC17A7 SLC19A1 SLC1A4 SLC22A4 SLC2A6 SLC30A3 SLC31A2 SLC34A3 SLC4A3 SLC5A5 SLC8A2 SLC9A7 SLFN13 SLITRK5 SMIM24 SMPD3 SNAI1 SOBP SOCS1 SOCS3 SOHLH1 SOX5 SP6 SPAG4 SPEG SPIDR SPINT1 SPON2 SPRED3 SPTBN4 SRCIN1 SRMS ST14 ST6GALNAC4 ST8SIA1 STAC2 STAG3 STC2 STK32A STMN3 STX11 SUSD1 SUSD2 SYCP2 SYN1 SYNGR3 SYP SYPL2 TACSTD2 TAF7L TAS1R3 TBC1D2 TBC1D22A TBCD TBX15 TBX3 TBXAS1 TCEA3 TCF7 TCIRG1 TCP11 TCP11L2 TDRD9 TEC TES TFAP4 TFDP1 TFEB TIAM1 TIGD4 TJP3 TLE4 TLR2 TMC4 TMC6 TMC7 TMC8 TMEM120B TMEM130 TMEM151B TMEM184A TMEM216 TMEM229B TMEM25 TMEM59L TMEM86A TMEM92 TMOD2 TMPRSS9 TMTC2 TNFAIP3 TNFRSF25 TNFRSF6B TNFSF9 TNXB TOR4A TOX TOX2 TOX3 TP53I11 TPM2 TPPP3 TRAPPC9 TRERF1 TRIM39 TRIM50 TRIM60 TRIM7 TSHZ1 TSPAN1 TSPAN2 TTC39A TTC7B TTLL6 TUBA8 TUBB1 TUBB2B TXNDC5 TYMP UCP2 ULBP2 UNC13A UNC13D USP43 VANGL2 VASN VSIR VWA1 VWA5B2 WNK4 WNT1 WNT10A WNT3 WNT7B WNT9A XYLT1 YBX2 YPEL3 ZC3H12A ZFAND4 ZFHX2 ZFHX4 ZG16B ZNF185 ZNF365 ZNF425 ZNF467 ZNF512B ZNF620 ZNF74 ZNF823 ZNF860 ZSWIM4
Column: pone.0206686.s003.xlsx-sk-mel-2-Gene
Caption: was obtained by using the Ensembl genome annotation (Homo_sapiens.GRCh38.85.gtf) as a guideline for annotation (**S3 Tables**)  Biotype annotation.(XLSX)  Click here for additional data file

Genes (618): A4GALT ABCA3 ABHD14A-ACY1 ACE ACER2 ACHE ACP7 ACSL6 ACTA1 ADAM12 ADAM8 ADAMTSL4 ADGRL2 ADIRF ADM5 ADRB2 AEBP1 AGAP1 AGPAT3 AIFM3 ALDH5A1 ALOXE3 ALPK3 ALS2CL ANK1 ANKEF1 ANKLE1 ANKRD24 ANKRD44 ANLN ANPEP APCDD1L AQP11 AQP3 AR ARC ARHGAP25 ARHGAP33 ARHGAP4 ARHGEF10 ARHGEF16 ARHGEF37 ARL15 ARPC4-TTLL3 ARPIN ARPIN-AP3S2 ARVCF ASS1 ATF3 ATP2A3 AURKC B3GALT4 B3GNT3 B4GALNT4 BAHCC1 BBC3 BCL2 BEX4 BHMT2 BIK BMP2 BMP8A BNC1 BSN BTG2 C15orf62 C16orf54 C1orf21 C6orf132 CABYR CACNA1D CACNA1G CALHM3 CAMSAP3 CASZ1 CATSPERZ CBLN1 CCK CCNF CDC42BPG CDC42EP2 CDCP1 CDH1 CDH15 CDIP1 CDKN2C CDSN CELSR1 CERK CFAP251 CGN CHL1 CHST2 CILP2 CKM CLDN6 CLIC3 CNKSR1 CNTN2 COL18A1 COL5A1 COL9A2 COLEC12 CORO2A CORO2B CORO6 COXFA4L3 CPAMD8 CPE CPS1 CRABP2 CRACR2B CRIP1 CRYBG2 CRYL1 CRYZL1 CSF1R CSRNP1 CTCFL CUX1 CXCL12 CXCL16 CXCL2 CYP24A1 CYP4F2 CYSRT1 DAPK1 DBNDD2 DCAF4L1 DDIT3 DENND2D DIAPH3 DISP2 DMKN DMTN DNAAF3 DNAJA4 DOCK1 DOK7 DPYD DRAXIN DRC10 DRC9 DSP DTYMK DUOX1 DUSP1 DUSP5 DYSF E2F2 EEF1A2 EFEMP2 EFNB3 EFR3B EGFLAM EGR1 EGR2 EHBP1 EIF4EBP3 ELOVL7 EPB41L4B EPS8L2 ERBB3 ERCC6L ERN1 ESAM ESPN ETV7 EVC2 EXOC3L1 EXOC3L4 EXOC4 FABP5 FAM117B FAM131B FAM131C FAM169A FAM20C FAM241B FAM78B FANCB FANCD2 FARP1 FARS2 FAS FBLN2 FBXL7 FBXO2 FBXO27 FBXO32 FDXR FILIP1L FKBP1B FLNC FLT1 FMNL1 FOXA3 FOXD3 FOXM1 FRY FTCD FUT1 FZD2 GABRB3 GABRQ GAD1 GALNT6 GAS1 GAS7 GCH1 GCHFR GCNA GFI1 GFPT2 GFRA2 GINS1 GJB2 GJB3 GLS2 GMDS GMFG GNB1L GNG7 GOLT1A GPM6B GPR132 GPR153 GPR75-ASB3 GPR83 GRAMD1C GRB7 GREM1 GRHL3 GRIK2 GRIK3 GTSE1 H2AC25 H2AC8 H3C4 HAND2 HAP1 HBEGF HDAC4 HENMT1 HES2 HES4 HES6 HES7 HIC1 HKDC1 HMCN1 HOXD1 HPCAL4 HPD HS6ST3 HSPB6 HYAL1 ICAM4 ICOSLG IFT81 IGDCC4 IGF2 IGFBP4 IGSF11 IGSF9 IHH IL11 IL1RAP IMMP2L INA INHA IQANK1 IRF4 IRF6 IRF7 ISLR2 ITGA9 ITGB4 ITIH5 IZUMO4 KCNH2 KCNJ12 KCNK15 KCNK6 KCNS1 KCTD11 KCTD12 KDM7A KIF11 KIF15 KIF17 KIF18B KIF1A KIF26A KIF4A KIFC1 KISS1 KITLG KLF5 KLHDC7B KRT79 LACC1 LAD1 LAMA3 LAMP3 LARGE1 LAT LBHD1 LDLRAD4 LGR6 LMNB1 LMNB2 LOXL3 LPAR5 LRP2 LRRC4B LRRC75B LRRK2 LSP1 LSR LY6D LYNX1 LZTS1 MAFF MAN1C1 MAOB MAP2K6 MAP7 MAPK13 MAPK15 MAST4 MBP MCM5 MDM2 MEGF6 MELK MEST MFNG MISP MKI67 MMP15 MMP17 MNMIP1 MNX1 MOXD1 MSLN MST1R MUC1 MUC6 MX1 MXRA8 MYCL MYO15B MYO1A MYO5C MYRF N4BP3 NALCN NALF1 NATD1 NCAM1 NCAM2 NCAPD3 NDRG4 NEBL NEFM NEURL1 NFATC2 NFIC NID1 NLGN1 NLRP10 NOD1 NOS1AP NOTCH3 NPB NPTX1 NPTX2 NR5A1 NTRK1 NTSR1 NUSAP1 NXT2 OBSCN OLFM2 OSCAR PADI2 PAK6 PALM2AKAP2 PAQR8 PARD6A PARD6B PARPBP PCDHGC4 PCNT PDE2A PDE3B PDE4C PDE5A PDGFB PDZD4 PEAR1 PGF PHF19 PHF2 PHLDA2 PIEZO2 PIF1 PIMREG PIP5KL1 PITPNM3 PIWIL2 PKNOX2 PKP3 PLA2G4C PLAC8 PLCG2 PLCH2 PLCXD2 PLEKHG6 PLIN4 PLK1 PLK3 PLK4 PLXDC1 POU2F2 POU2F3 POU3F2 PPL PPP1R14A PRDM8 PRIMA1 PRKCA PRKD1 PRR11 PRRT4 PRSS22 PRUNE2 PSCA PSTPIP2 PTCH1 PTK2B PTK6 PTPN6 PTPRN PTPRU PTPRZ1 PXMP2 RAB11FIP4 RAB3B RAP1GAP RAPGEF3 RAPGEF5 RASA3 RASA4 RASA4B RASD1 RASGRF1 RASL11B RASSF5 RBM24 RBP1 RET RGMA RGS7 RGS9 RHOF RIMS4 RRM2B RTN1 RUNDC3A RYR1 RYR2 SACK1F SAP25 SAT1 SCIN SCN3B SCN4B SCNN1A SDC3 SDK2 SDR42E1 SEMA3F SEMA7A SERPINI1 SESN2 SH2D2A SH3BGR SHANK1 SLC10A4 SLC13A5 SLC17A7 SLC18A3 SLC19A1 SLC1A6 SLC25A16 SLC27A2 SLC27A3 SLC35F1 SLC35G2 SLC44A4 SLC47A1 SLC52A1 SLC5A5 SLC60A1 SLC8B1 SLFN13 SMOC1 SMPD3 SNAP25 SNED1 SORCS1 SOWAHB SOX5 SP6 SPAG4 SPAG5 SPATC1L SPATS1 SPIDR SPINT1 SPTBN4 ST8SIA1 STAG3 STK32B STMN1 STXBP6 STYK1 SULF1 SUSD1 SUSD2 SVIL SYCP3 SYN1 SYN3 SYNE2 SYNGR3 SYP TAF7L TBC1D2 TBC1D5 TBCD TBX2 TCP11L2 TDRD12 TFDP1 TFEB THY1 TLR2 TMC6 TMC8 TMEM121 TMEM130 TMEM178B TMEM184A TMEM238 TMEM25 TMEM59L TMTC2 TNFAIP3 TNFRSF19 TNFRSF6B TNXB TOR4A TP53I3 TP53INP1 TRAPPC9 TRIB2 TRIM39 TRIM50 TSPAN1 TTC39A TTC9 TUBA3D TUBGCP3 TWIST2 UAP1L1 UHRF1 UNC13A UNC13D UNC5B UNC5C VASH1 VGF VSTM2L VWCE WNT10A WNT7A YPEL3 ZBTB18 ZC3H10 ZFHX2 ZFP42 ZNF10 ZNF185 ZNF239 ZNF256 ZNF350 ZNF367 ZNF382 ZNF420 ZNF432 ZNF469 ZNF528 ZNF569 ZNF57 ZNF582 ZNF600 ZNF606 ZNF618 ZNF620 ZNF667 ZNF773 ZNF79 ZNF816 ZNF860 ZSCAN18
Column: pone.0206686.s003.xlsx-hs294-Gene
Caption: was obtained by using the Ensembl genome annotation (Homo_sapiens.GRCh38.85.gtf) as a guideline for annotation (**S3 Tables**)  Biotype annotation.(XLSX)  Click here for additional data file

Paper: PMC6261551 (part 2 of 2)
